Gene lists read by software from the paper's tables and supplementary files (Rummagene). Names were converted to human gene symbols, whatever the organism studied; row order is not kept.

Genes (41): AGK, ANKIB1, BAD, BLTP2, BTBD7, CD9, CD99, DYRK4, GGCT, GTF2IRD1, HCCS, IDS, IL32, KDM5D, KDM7A, KMT2E, LYPLA2, MAD1L1, MATK, MBTD1, MMP25, MPND, NCAPD2, NISCH, PIK3C2A, PKD1, PLXND1, POLDIP2, PRICKLE3, PRKAR2B, PSMB1, RABGAP1, RHBDD2, SPAG9, SPPL2B, STARD3NL, TSR3, TYROBP, UQCRC1, ZNF200, ZNF207
Column: DataSheet1.pdf-0-Unnamed_0

Genes (45): ACP3, AIFM2, AKAP11, AP2S1, ARID4A, ATP2C1, BIRC3, BMAL2, BTN3A1, CAPG, CCDC88C, CD44, CD6, CHDH, FAS, GAB2, GLRX2, GRN, HEBP1, IKZF2, JADE2, MARCO, MAT2B, NR1H3, NUB1, NUP160, PARP3, PLEKHO1, PSMA4, PSMC4, RNASET2, RNF10, RNH1, RPL26L1, RRAGD, SARS1, SH2D2A, SPATA7, STRAP, THAP3, TIMCC, TIMP2, TNFRSF1B, VIM, VRK2
Column: DataSheet1.pdf-1-ENSG00000012822; DataSheet1.pdf-1-CALCOCO1

Genes (45): ACAA1, AKR7A2, ARAP2, ARID4B, ATG5, ATP6V1H, BICRA, CDK17, CELF2, CLPTM1L, DNAJC25, EIF4B, FAM168A, FOXN3, GUCY1B1, H6PD, HEBP2, HEXB, ISOC2, KMT2C, LY75, MON2, MRPL43, MRTO4, MSMO1, NFE2L3, NNAT, OPN3, PITHD1, PRDM1, PTPRN, RIOK2, RRM2B, RSF1, SDCCAG8, SEC61A1, TBXAS1, TMCC3, TNFRSF9, TRAPPC3, TTC17, USE1, USP13, USP28, VAMP3
Column: DataSheet1.pdf-2-ENSG00000044574; DataSheet1.pdf-2-HSPA5

Genes (45): AFF4, ALPK1, ANKRD44, AP3D1, AP3M2, ATG2B, ATP11A, ATP2B1, ATP6AP1, BUD23, COASY, CTSA, DAPP1, DDX3Y, DIP2B, DNTTIP2, ELP1, FAM50A, FOXJ2, FTSJ1, GRIPAP1, IFT80, LMCD1, MNT, NDE1, NDUFB4, NEDD4, NUCB2, PACC1, PDE4A, PRKCQ, PSME4, RDH11, RFXANK, RPS6KA2, SBNO2, SEC61A2, SNX13, SPEN, STK10, THUMPD1, UFD1, VASH1, WDR18, ZXDC
Column: DataSheet1.pdf-3-ENSG00000064012; DataSheet1.pdf-3-CASP8

Genes (45): ACTB, ANKRD13A, ANO8, APBB1IP, ARHGAP15, BAZ2A, C5orf22, CA12, CBFA2T2, CCNT2, CLDND1, DDX1, ENO1, EPB41L3, FAM76B, FRYL, FYB1, HSP90AA1, ICAM3, IGSF9B, ITCH, KIF22, LAMP3, LXN, ME2, MRPS34, MYDGF, P2RY10, PAG1, PICALM, PUM3, RASAL2, SDF4, SENP1, SLC24A1, SLC25A3, ST6GAL1, STK17B, TBX21, TIMM21, TOLLIP, TP53INP2, UBE2K, USP33, ZNF532
Column: DataSheet1.pdf-4-ENSG00000073756; DataSheet1.pdf-4-PTGS2

Genes (44): ACOX3, ADD1, ANKRD10, B4GALT1, CASS4, CD59, CRLS1, CYLD, DDHD2, DNM1L, DOP1A, DYNLL1, EIF3I, EPDR1, EPS15, ERC1, ERP29, FTL, FXYD5, GMCL1, GNAS, GSTP1, HADHA, ITGAE, KAT6A, L2HGDH, MRPL28, NCOA1, OAS1, PALB2, PDS5B, PEBP1, PPIE, PSMC5, RBBP9, REST, RTRAF, SF3B2, SIRPG, TMED2, UIMC1, WBP11, YTHDC1, ZNF302
Column: DataSheet1.pdf-5-ENSG00000082781; DataSheet1.pdf-5-ITGB5

Genes (45): AARS1, ACOT7, ATP5F1D, BCL7C, BLVRB, BTAF1, CD209, CDV3, CEBPE, CMTM6, COMT, DNAJB11, FH, FKBP5, HIVEP1, HSD3B7, ICAM1, IRAK3, JAK2, LAMB1, LYZ, MCOLN1, MYL6, NANS, NDUFB7, NUDC, PDPR, PLEKHG2, POLRMT, RANBP1, RBM27, RBM41, SCD, SCFD1, SEMA6A, SH3GLB1, SNAP23, SPAG7, SPG21, SUCO, TBC1D2, TECR, TIMM13, TREM2, WAC
Column: DataSheet1.pdf-6-ENSG00000089351; DataSheet1.pdf-6-GRAMD1A

Genes (45): AHSA1, APOL1, APOL4, BRD1, CRYBB1, CSF2RB, DDHD1, DDX17, DICER1, EP300, ERH, FKBP3, FOXRED2, GGT5, GTPBP1, HIF1A, HMOX1, IL2RB, KIAA0930, LGALS1, LGMN, MTMR3, NEFH, PCNX1, PES1, POLR2F, PSMB5, PSMC1, PSMC6, PYGL, RAB36, RBX1, RIN3, RPS6KA5, SF3A1, SLC25A1, SNAP29, SPECC1L, SUN2, SUSD6, TNRC6B, TOMM22, TSPO, VTI1B, ZMAT5
Column: DataSheet1.pdf-7-ENSG00000099910; DataSheet1.pdf-7-KLHL22

Genes (45): ABHD12, ASIP, CHMP4B, CRNKL1, CST3, CTSZ, DCAF11, DGKH, FMR1, GLA, HM13, JAG1, KLF5, LPIN2, MGRN1, MIB1, MRGBP, MYL12A, MYL9, N4BP1, NFAT5, NFKBIA, NOP56, NUTF2, PBDC1, PLP2, PRPF6, PSMA6, PSMA7, PSMD7, RAB5IF, RABGGTA, RBBP7, RBBP8, RNF24, SLC7A6, SMAD7, SMCHD1, SMS, TLR8, TNNC2, TPD52L2, USB1, VAC14, WDR13
Column: DataSheet1.pdf-8-ENSG00000100867; DataSheet1.pdf-8-DHRS2

Genes (45): ABCC1, BABAM1, BLOC1S6, C19orf53, CD276, CD37, CDC37, CLEC4M, CLIP3, CLPTM1, DHDH, DMPK, DMXL2, ELOB, ETFB, FAH, GABPB1, HNRNPUL1, JAK3, KDELR1, LILRB1, MAP4K1, MAZ, MCM4, MPG, MRPL4, OAZ1, PDCD5, PIEZO1, PLD3, PLEKHA4, PPP2R1A, RAB2A, RABAC1, RBL2, RIPK2, SLC17A7, SPG11, STUB1, STX10, STX4, TBC1D17, TFPT, TGFB1, TNPO2
Column: DataSheet1.pdf-9-ENSG00000103066; DataSheet1.pdf-9-PLA2G15

Genes (45): ABCA2, AHR, ARHGAP21, BAG1, BCL7B, BLVRA, BMPR1A, BUD31, C1GALT1, C5, CCL24, CHCHD2, CPEB3, DDX49, DNAJB6, EDF1, EIF3B, FKBP8, GATA3, GSDME, HAMP, HBP1, LSM5, MAPK8, MEGF9, MRPL32, NCS1, NOD1, NRF1, PKD2L1, PSMA2, PTGR1, RAPGEF1, RHEB, SEC61B, SPOCK2, SSBP1, TFEC, TMEM147, TNFSF8, USF2, USP42, ZKSCAN1, ZNF862, ZNHIT1
Column: DataSheet1.pdf-10-ENSG00000105669; DataSheet1.pdf-10-COPE

Genes (45): ABCC3, ANAPC15, B9D1, CASC3, CCDC86, CCL7, CD5, CEP126, COMMD9, CPD, DCUN1D4, DDX5, DHRS7B, DUSP3, FNBP4, GALNT18, GLRX3, GRPEL1, HSPA8, IL10RA, INPP4B, KLHL5, LRRC59, MADD, MLX, MRPL27, MTMR4, NDUFC1, NFKB1, NSD2, P2RX1, PHF12, PPP6R3, PSMD11, PTPMT1, RPL19, RPS6KB1, SEPSECS, SH3PXD2A, SMURF2, TFAM, UTP6, VAT1, WSB1, YWHAE
Column: DataSheet1.pdf-11-ENSG00000107949; DataSheet1.pdf-11-BCCIP

Genes (45): ACOT13, ATP5F1B, BTN2A1, BTN3A3, CAPRIN2, CCR6, CDK2AP1, CNOT2, COX6A1, COX7A2, CUTA, CUX2, DUSP16, FBRSL1, FRK, GAPDH, HDDC2, LDHB, LY86, MCM9, MDN1, MRPL18, MRPL2, NDUFS8, OPRM1, PAK1IP1, PARP11, PPARD, PRP4K, PRPF40B, PTPN6, QKI, RSRC2, SLC38A1, SLC39A7, SNX3, TCIRG1, TDP2, TENT5A, TFEB, TPI1, VDR, VEGFA, VWF, WNT5B
Column: DataSheet1.pdf-12-ENSG00000110583; DataSheet1.pdf-12-NAA40

Genes (45): ABHD14A-ACY1, ACVR1, APBB3, ARRDC3, ATP6V0E1, AUP1, BBX, BCL6, CISH, CLINT1, DNAJC27, EIF4G1, ERGIC1, GCA, GORASP1, HTRA2, ITK, KLHL24, LNPEP, MOB1A, NR3C1, NRBP1, PIKFYVE, PODXL2, PPM1G, PPWD1, PSMD14, RNF130, RTN4, SF3B6, SKP1, SLC25A36, SLC30A3, SMC4, SPCS1, SSR3, STAM2, TBCCD1, TENT4A, TIMMDC1, TTC1, UBE3A, WDR48, WNT5A, XRN1
Column: DataSheet1.pdf-13-ENSG00000112902; DataSheet1.pdf-13-SEMA5A

Genes (45): ABCB6, AKT3, AMPD2, ATP5PB, ATP6V0B, C1orf21, CCT4, CD2, CD48, DHCR24, DNAJC6, EBNA1BP2, ERI3, ETV3, FBXO6, GALE, GBP1, GLS, HDLBP, HPCAL1, HSPE1, IL1R1, IL1R2, LAMTOR2, MAP7D1, MRPL37, MRPS15, MTR, ORC2, PLCL1, PRDX1, PRDX6, PRKD3, RAB29, RLF, RNF19B, RPS6KA1, SCAMP3, SDHB, SLAMF1, SRM, STAT1, THADA, TIA1, ZNF142
Column: DataSheet1.pdf-14-ENSG00000115365; DataSheet1.pdf-14-LANCL1

Genes (45): ACAT2, AREL1, ARID1A, ATL2, CCDC170, CENPF, CTSD, CYSTM1, ENY2, FLVCR2, GPAM, GTF3C3, HEATR1, IFI27L2, KCNJ5, KLF9, LTBP2, MAPKAP1, MESD, MMP8, MOB3B, MYB, MYL12B, NDUFA8, NDUFB3, NEK6, NEK9, NPC2, PCMT1, PGF, PHF3, PKD2, PLAGL1, PMFBP1, RPN2, SLIRP, SNX19, SPCS2, TJP2, TMEM214, TNFAIP3, TTLL5, TXNDC12, UBN1, VAMP8
Column: DataSheet1.pdf-15-ENSG00000117691; DataSheet1.pdf-15-NENF

Genes (45): A1BG, ACADS, ACOT9, ADGRE5, ALG5, ANXA11, ATG101, BHLHE41, CENPK, CLTA, EEPD1, FABP3, FYTTD1, GTF3A, HS3ST2, HSPH1, INHBA, ITPR2, LRAT, LY9, MED13L, MRM2, MRPS2, MTIF3, NDUFAF4, NLN, ORMDL2, PFDN5, PKN1, POLK, PRDX4, QTMAN, RPL21, SASH3, SIL1, SOCS2, SV2C, TMPO, TNFRSF10B, TNFSF10, TRIM25, TUBA1B, WWP1, ZMIZ2, ZNF706
Column: DataSheet1.pdf-16-ENSG00000120690; DataSheet1.pdf-16-ELF1

Genes (44): ARMC7, ATP5F1E, ATP8A1, ATXN1, BTN2A2, C3, CENPB, CHD6, CSE1L, DDX27, DEK, DSTN, DYNLRB1, EIF2S2, ERGIC3, FOSB, GGA3, GPCPD1, HS3ST3B1, IQSEC2, IRF1, ITPA, LYPD3, MEA1, MRPS7, NAGK, NCLN, NDUFA1, PEPD, PIGT, POLR1B, RNF114, ROMO1, RRBP1, RRP36, SERPINB6, SLC25A23, SNRPB, SNRPC, SNRPD2, SSUH2, STX16, TREM1, ZNFX1
Column: DataSheet1.pdf-17-ENSG00000124120; DataSheet1.pdf-17-TTPAL

Genes (45): AKAP9, APOL3, ATF4, ATP6V1F, BCL11B, CAPNS1, COX6B1, COX7C, DNAJC8, DOCK4, ECHS1, EIF2AK4, EMC4, EMG1, EPS15L1, FGL2, HCST, HIP1, HP1BP3, IFI6, IVD, KDM4B, MAP2K2, OSGEPL1, POR, PRDX5, RAP1B, RASL11B, RBM42, SDF2L1, SEM1, SIN3B, SMARCA4, SMO, SRD5A3, TMEM175, TMEM53, TMOD2, TPST2, TUBGCP3, UBR4, UQCR11, UROD, UXT, WDFY4
Column: DataSheet1.pdf-18-ENSG00000126005; DataSheet1.pdf-18-MMP24OS

Genes (45): ABHD17A, ACTN4, ADRM1, AFDN, APOC1, ATP5IF1, ATP6V1E1, ATXN10, BST2, CCNT1, CD68, CHMP2A, COX4I1, DAD1, DNMT1, DOHH, ECSIT, ELOF1, GDF15, GSE1, GTPBP3, LATS1, LSP1, MAU2, MPP1, NEDD8, OLFM1, PHF20L1, PLD2, PSMA1, REEP5, RHBDF2, RNASE1, SAMD10, SLC27A1, SLC44A2, SSBP4, TOMM40, TRPM4, TTLL9, TUBGCP2, TXNDC17, UBE2M, XPO7, ZBTB46
Column: DataSheet1.pdf-19-ENSG00000129007; DataSheet1.pdf-19-CALML4

Genes (45): ACTR10, ANKHD1, AP3B1, ARHGEF11, COX7B, CTNNBL1, DLG4, DNAJB1, DSTYK, EIF5A, EMILIN2, GPS2, IDO1, IL13RA1, KDM6B, LGALS3, MCCC2, MRPL35, MYH10, NPHP4, NUP210, POMP, PPARG, PPFIA1, PRKAA1, PTCD3, PTPRE, RAN, RARA, RFTN1, RFXAP, RLIM, RRP8, SDF2, SEC61G, SNAP25, TBC1D5, TBC1D8B, TCEAL4, TRIM22, UTP3, VPS13B, XAF1, ZRANB2, ZSWIM4
Column: DataSheet1.pdf-20-ENSG00000131165; DataSheet1.pdf-20-CHMP1A

Genes (45): ADAM19, AMPD3, BHLHE40, BIVM, CARS2, CCNH, COX16, CTSL, DHX34, EDEM1, EIF2S1, EMC7, ETS1, GIMAP4, GIMAP6, GNL2, GOLM1, HAVCR2, HSD17B4, HSPBP1, IAH1, IER3IP1, IL15RA, IL2RA, IL6ST, IPO8, LAMTOR5, LRRCC1, MICAL2, MRO, OSTF1, PDGFRA, PRAM1, PRPF38B, PSAT1, PUM1, RELCH, RTL8C, RTN3, SDS, SPOCD1, STT3A, TIMM17A, TUT4, YARS1
Column: DataSheet1.pdf-21-ENSG00000133226; DataSheet1.pdf-21-SRRM1

Genes (45): ARPC5L, ATP6V1G1, CCM2, CCT7, CD36, CD63, CKAP2, CKAP4, COX5B, CYP27A1, DDX56, ENPP2, ESPL1, FLNB, GCC2, GLUL, GPNMB, HS6ST1, IL10, IMP4, IREB2, KAT7, KDELR2, LAMC1, LMO2, MRPL44, MRPL47, NIBAN1, NPL, OS9, PAN2, PRADC1, PRRG4, PSMB7, REV1, SCN2A, SKIL, SLC31A2, SLC41A2, STX11, TLR4, TRAFD1, TSTD2, WASHC4, ZNF189
Column: DataSheet1.pdf-22-ENSG00000135124; DataSheet1.pdf-22-P2RX4

Genes (45): ADAMTS14, ADCY3, APH1B, ARL3, ASNSD1, ATIC, BLTP1, BUD13, CCNG2, CIRSR, CMTR1, CNOT6L, CNPY3, CREBZF, CTDSPL2, CXCL9, DCTN3, DCUN1D5, DNASE2B, EMILIN1, ENTPD1, ETV6, FDX1, GRHPR, GUCD1, IRF4, ITGAV, KIAA0319, LEF1, NAB1, NDUFAF1, PIM1, PRDM5, RAB1A, RAB30, RPS24, SCARB2, SECISBP2L, SLCO2B1, SMARCAL1, SORL1, SSB, SYTL2, TMEM14B, TMPRSS13
Column: DataSheet1.pdf-23-ENSG00000137075

Genes (44): ADAMTS14, ADCY3, APH1B, ARL3, ASNSD1, ATIC, BLTP1, BUD13, CCNG2, CMTR1, CNOT6L, CNPY3, CREBZF, CTDSPL2, CXCL9, DCTN3, DCUN1D5, DNASE2B, EMILIN1, ENTPD1, ETV6, FDX1, GRHPR, GUCD1, IRF4, ITGAV, KIAA0319, LEF1, NAB1, NDUFAF1, PIM1, PRDM5, RAB1A, RAB30, RPS24, SCARB2, SECISBP2L, SLCO2B1, SMARCAL1, SORL1, SSB, SYTL2, TMEM14B, TMPRSS13
Column: DataSheet1.pdf-23-RNF38

Genes (45): AMDHD1, ANP32A, ARHGDIA, BRCA2, C1RL, CBLN3, CD27, CERS5, CRTC3, CSAD, DCAF5, EMP3, FTO, GLYR1, GTF2A2, HAPLN3, IGF1R, IGSF6, ITGB7, KSR1, LLPH, MAN2C1, MIEN1, MINK1, MTMR6, MYG1, N4BP2L1, NCOA2, NDUFB10, NFIC, NLRC5, PIK3R5, PTRH2, SCYL1, SDSL, SERF2, SLC38A6, SOD1, SRP14, TCF12, TP53, TSPAN3, TXNL4A, WDFY2, ZNF740
Column: DataSheet1.pdf-24-ENSG00000139168; DataSheet1.pdf-24-ZCRB1

Genes (45): ABL2, ADAMTSL4, ANP32E, ARL8A, ARNT, ATP1B1, ATP8B2, C1orf162, C1orf216, CERS2, CNIH4, COP1, ECM1, EPHX1, FCGR2A, GPN2, ILF2, JTB, KIAA0319L, LBR, LYPLAL1, MCL1, MGST3, MRPL24, MTF2, NOSIP, PDIA6, PEX14, PFDN2, PIP5K1A, POGZ, PRCC, PSEN2, PSMA5, PSMB6, PTPRF, RERE, RFX5, RGS5, SCCPDH, SH3BGRL3, SIGLEC10, TOR1AIP1, UFC1, ZNF593
Column: DataSheet1.pdf-25-ENSG00000142327; DataSheet1.pdf-25-RNPEPL1

Genes (45): ABRACL, ASXL2, CCZ1B, CDCA7, CHLSN, CPNE9, CRHBP, CSRNP1, EIF2B5, FARS2, FGD2, GADL1, ILDR1, KCNMB1, LPP, LYAR, MANF, MARCHF1, MDH2, MMS22L, MRPS5, NDUFS6, NFKBIZ, NXPE3, PDGFC, PHIP, PLA2G7, PNRC1, RHBDD1, RNF44, RUBCN, SHPRH, SLC18B1, SLC20A1, SLC25A48, SLC26A1, SLC30A5, SPOPL, STAC, TBCK, TIMD4, TMF1, TRIM41, UBA3, UNC80
Column: DataSheet1.pdf-26-ENSG00000143924; DataSheet1.pdf-26-EML4

Genes (45): ADD3, ALAD, ALDOA, ARID5B, ATM, ATP6V0D2, CCT5, CDC123, CHST7, COMMD7, CPSF7, CRIM1, CSGALNACT1, EBP, ENDOD1, EPHA1, FAM124A, FCGR1A, FERMT3, GSTO1, HIKESHI, HMBOX1, HYOU1, INPP5E, LAMTOR1, LUC7L2, MIPOL1, NDUFB11, NDUFB9, NDUFC2, NEK7, NSDHL, OGT, PLIN2, SESN3, SLC25A37, SLC7A11, SURF6, TIMM8B, TMEM138, TMEM219, UBC, UBE3B, ZMYM3, ZNG1E
Column: DataSheet1.pdf-27-ENSG00000146731; DataSheet1.pdf-27-CCT6A

Genes (45): ABCA5, ACSL1, ADAM17, ARK2N, ASAP1, ATP5MC3, BCL2L11, CACUL1, CAMK4, CARHSP1, CD96, CEBPG, CFDP1, CPAP, DCLRE1C, ELOC, FHIP2A, GBP5, LGI2, LRRK1, LY96, LYSET, MBNL1, MSI2, NBAS, NCAPD3, NR4A2, PANK1, PFKM, PITPNC1, PRDM8, PSTPIP2, QDPR, QTRT2, RABGAP1L, SAV1, SPARCL1, SRP19, TBCEL, TNIK, TRIM11, TXNDC11, UCHL1, WWC2, ZNF773
Column: DataSheet1.pdf-28-ENSG00000151498; DataSheet1.pdf-28-ACAD8

Genes (44): AGPAT5, AP3S2, ATAD2, ATP5MJ, C2CD2, CACNA2D3, CCT8, CDK19, CLIC2, DBI, DYRK1A, DZIP1L, EIF4A2, EXOG, FAM161B, FMNL2, GALNT14, GOLGA7B, GTF3C6, HK1, KCTD18, LARP1, MALSU1, MIDEAS, MRPL17, NUP205, OTOA, OTUD6B, PAXIP1, PDIA4, PXYLP1, RHOC, SEC13, SKI, SLFN13, ST3GAL2, SUPV3L1, TAB3, TIMP4, TMEM237, TTN, UBXN11, XKR8, ZFAND3
Column: DataSheet1.pdf-29-ENSG00000154723; DataSheet1.pdf-29-ATP5PF

Genes (45): ADAR, ADPGK, AGPAT3, ARHGAP35, ATP13A2, ATP5MC1, ATP6V0D1, CALM3, CBR1, CCDC12, CD1B, CD1D, CD1E, CD3G, CLSTN2, COLEC12, CSTB, EIF5B, FDPS, GPATCH4, IFNGR2, LMNA, LY6E, PAXBP1, PCNT, PDXK, PMF1, PPP1R15B, PSMD4, PTMS, RALGDS, RAPGEF6, RNF207, RPL8, SAP30BP, SIK3, SNF8, SPATA2L, TMEM143, TOMM40L, TRAPPC10, TSR2, ZFYVE28, ZSCAN12, ZYX
Column: DataSheet1.pdf-30-ENSG00000158234; DataSheet1.pdf-30-FAIM

Genes (45): ALOX15, ATXN7, CAPN2, CCT3, CD200R1, CLASP2, DCST1, DENND2D, DHRS3, EIF4A1, FBLIM1, FBXO41, FMNL3, FSTL1, GARIN4, GBP4, GPR155, HPGDS, ICOS, KRTCAP2, LAPTM5, LZIC, MXRA8, MYSM1, NUAK2, PMVK, PPP1R21, PSMD6, PTX3, PYHIN1, RAVER1, RBP7, REL, S100A11, S100A9, SCIMP, SLAMF9, SNRNP25, SPC24, SSR2, STK36, SYNC, TAMALIN, TREML1, WDFY3
Column: DataSheet1.pdf-31-ENSG00000161692; DataSheet1.pdf-31-DBF4B

Genes (45): ABCA1, ABHD18, ABLIM2, ANXA5, BRI3, CAMP, CDCA7L, CMBL, COG5, COX6C, CXCL5, DCAF13, DNASE1L3, EBF1, ERAP1, ERAP2, FABP5, FASTK, FOXQ1, GNL3, HGSNAT, IL15, KIF6, LRPAP1, NDUFS4, NUDT2, PSIP1, RCHY1, RICTOR, RPN1, SLC4A2, SMIM12, SUN1, TEX264, TMEM184C, TPRA1, UQCRQ, USP49, UTP15, UVSSA, VIRMA, ZC3H12A, ZDHHC19, ZMYM6, ZNF148
Column: DataSheet1.pdf-32-ENSG00000163686; DataSheet1.pdf-32-ABHD6

Genes (45): AQP3, ARL5B, ATP5F1C, BEX3, BRWD3, CACNB2, CARD19, CCT2, CDYL2, CEP57, CIAO2A, CUL5, FRS2, FUNDC2, GARRE1, HACD1, HSP90B1, IKBIP, ILK, MARCHF8, MID1IP1, MTMR10, NDRG2, NDUFB8, PKD1L2, PLEKHA7, PMPCA, PPIB, PSMC3, R3HCC1L, RPL36AL, SCNN1G, SEC11C, SGPL1, SLFN5, SMPD1, STK32C, STOML2, TMED3, TMEM130, TMEM52B, TMX3, VCP, WDR72, YWHAB
Column: DataSheet1.pdf-33-ENSG00000165168; DataSheet1.pdf-33-CYBB

Genes (45): ACAA2, ACOX2, B4GALNT2, BSCL2, CD300A, CDK2AP2, COA6, CYP2S1, DDB1, DNAJC7, DUS2, ENGASE, GPRC5B, HDGFL2, HOOK3, HR, IRGQ, MFSD2A, MVD, NLRC3, NOD2, OTUB1, PBX3, PCMTD1, PDIA3, PXK, RFWD3, RILP, RNF187, RSKR, SAC3D1, SETD5, SF1, SLC27A4, SLC3A2, TBC1D2B, TMEM88, TRANK1, TRAPPC2L, TUBA1A, TUBA1C, UBTD2, UQCC5, VKORC1, ZNF558
Column: DataSheet1.pdf-34-ENSG00000166927; DataSheet1.pdf-34-MS4A7

Genes (45): AGPAT2, ATP5ME, B3GNT2, CCDC144A, CD2BP2, COMMD8, CXCL8, DCXR, DUS1L, FABP4, GPS1, GUSB, HNRNPA3, HNRNPH1, IL7R, LMAN2, LRATD2, MAP3K2, MAT2A, MRPL1, NDUFS5, NMD3, NSMCE1, PARM1, PRDM10, PTAFR, RAC3, RAMAC, RNASE6, RNF181, SF3B5, SNTB2, SPNS1, STAT3, STX8, TAPT1, TET2, TMEM182, TRAPPC1, TRIM56, UBB, UGP2, UQCRFS1, ZBTB5, ZEB2
Column: DataSheet1.pdf-35-ENSG00000168556; DataSheet1.pdf-35-ING2

Genes (45): ALK, BBLN, BSG, CHST11, CLEC12A, COMMD5, COPRS, FBXL14, FPR1, FPR2, GIMAP8, GNB2, GPR34, HSPA4, JAGN1, KBTBD2, KIAA0232, LAMB2, LRRC8C, LRRC8D, LSM3, MALT1, MANEA, MCRIP2, MRM3, MRPL52, MSANTD4, OSCAR, PA2G4, POLR1C, PPP1CA, RASGRP1, RIOX1, SERPINB9, SRGAP2C, TBCA, THOP1, TMEM126A, TMEM37, TPSAB1, TRIAP1, ZNF160, ZNF217, ZNF24, ZNF561
Column: DataSheet1.pdf-36-ENSG00000170430; DataSheet1.pdf-36-MGMT

Genes (44): ADCY6, ANGEL2, ATP5MK, CFL1, COMMD1, CYSLTR1, EGFL7, EIF1, FKBP2, GLRX, GNG5, GPR160, HPSE, KDM2A, KLHL15, LIG4, MGA, MICOS10, MOB1B, MRPL11, MSL2, MTX1, OLR1, PC, PDP2, PEAK1, PHC3, PHF8, PPP1R14B, PSMD1, RAB37, RAB43, RNASEH2C, RNF213, STAT5B, SYT12, TLR6, TMEM167A, TRMT112, UQCRH, VEGFB, XCR1, ZNF622, ZNG1A
Column: DataSheet1.pdf-37-ENSG00000172724; DataSheet1.pdf-37-CCL19

Genes (45): ACBD7, ARL4D, ASPHD1, AURKAIP1, BRMS1, CD248, CDC26, CEP135, CHST2, CIROZ, CKAP5, CLTB, COX8A, CTDSP2, DDIT3, DPP7, EIF1AD, EIF3F, ERCC4, FAM241A, FAM89B, FAM91A1, GOLGA8A, GPR171, HRAS, LRRC37A3, LYSMD3, MCTP1, MLXIP, NDUFA11, NR1D2, NUPR1, PCCA, RAB1B, SART1, SPHK1, THAP6, TMEM39A, TOMM5, TSLIG1, TUBB6, YPEL2, ZDHHC21, ZNF169, ZNF654
Column: DataSheet1.pdf-38-ENSG00000174697; DataSheet1.pdf-38-LEP

Genes (45): AP3S1, ARID3B, ASB8, B3GNT8, BBS10, C19orf18, CALR, CASKIN2, CD151, CD163, COX14, COX5A, CPN2, DNHD1, EIF3K, EXOSC4, FLII, FUCA1, GADD45GIP1, GBA1, GEN1, GIMAP7, GTPBP6, KLHL28, LCN15, MAGEF1, MIGA1, NR2C2, NRIP1, POLR2L, R3HDM2, RMI1, RPLP2, SAMD9L, SEPHS2, SHARPIN, SLC38A9, SSR4, TALDO1, TMTC2, TUFM, ZBED2, ZNF354C, ZNF518A, ZNF609
Column: DataSheet1.pdf-39-ENSG00000177000; DataSheet1.pdf-39-MTHFR

Genes (43): ABHD16B, ALYREF, ANXA2, ARL6IP4, BCOR, CAMK1D, CBX6, CLN8, COPG1, CYB5D1, DDX41, DEXI, DHTKD1, FCRL6, GJC1, HCAR2, HMGN4, IST1, LCK, LRRC75A, MRPL54, MX2, NEB, NGRN, NOP10, NQO1, OR5AS1, PLCXD1, RAP2B, RNF135, RTKN2, SATB1, SETD2, SFXN4, SLC26A11, SLC35C1, SLC61A1, SLC8A1, SNRPE, TBL3, TENT5C, TMEM102, ZNF438
Column: DataSheet1.pdf-40-ENSG00000181004; DataSheet1.pdf-40-BBS12

Genes (44): APOBR, ATP6V0A2, BTBD6, CCR4, CHRM5, CRELD2, DENND5A, DIABLO, EIF3C, GP1BA, IL3RA, IRAK1, KIAA0825, LMLN, MED12, MRPL40, NDUFA6, NOMO2, P4HB, PDE4B, PGP, PLA2G6, PSMD13, PTP4A2, PTRHD1, RBM12B, RBM33, RPS27L, SH2D1A, SMIM10, SNRNP35, SP1, STING1, SYN3, TACSTD2, TMED9, TMEM186, TXNRD2, UBE2F, UBE2L3, UQCR10, VPS33B, ZNF445, ZNF703
Column: DataSheet1.pdf-41-ENSG00000183762; DataSheet1.pdf-41-KREMEN1

Genes (45): ARHGAP30, ATP6V0C, BACE1, BCAP31, C17orf58, CMC1, CYP4F3, DLEU7, DRG1, EIF4EBP1, GOLGA8R, GPATCH8, GSAP, H1-2, KIF18B, KIF24, KLHDC8B, KRT10, LAMP1, LAMTOR4, LRCH3, MYT1L, NDUFA13, PCYT2, POMK, PTRH1, RAB42, RNPC3, RPS19BP1, SECISBP2, SEMA4D, SEPTIN10, SPATA12, TET3, TMPPE, TRABD2A, TRPV2, TSPYL4, TUBB4B, ZACN, ZFTA, ZNF267, ZNF397, ZNF546, ZSCAN30
Column: DataSheet1.pdf-42-ENSG00000185710; DataSheet1.pdf-42-SMG1P4

Genes (43): ACADSB, AKR1C3, AMZ2, ANXA6, ARHGEF12, BLOC1S2, CFAP126, CFAP54, CLN3, COXFA4, DPYD, ENTPD4, FLNA, GTF2F2, IER5L, LONP1, LRRC8B, LRRK2, MAN2A2, NBR1, NDOR1, NELFB, NF1, NOC2L, NOL4L, PGAP1, PLSCR1, PPIA, S100A2, S100A4, SELL, SIRPB2, SND1, STK40, SVIL, TCF4, XRCC6, ZBTB44, ZKSCAN7, ZNF441, ZNF655, ZNF763, ZSCAN25
Column: DataSheet1.pdf-43-ENSG00000188282; DataSheet1.pdf-43-RUFY4

Genes (43): ADH5, C1orf122, C5AR1, CD3E, CFD, CTNND1, DDRGK1, ECI2, EIF1AY, FAN1, GET3, GK, GLMP, GPN1, HELZ, IRAK4, LHFPL5, MAN1A2, MAP1LC3C, MDM4, MIER1, NMB, OGA, PDCD1LG2, PHETA1, PIM3, PLCG2, PNP, RPS6KL1, S100A10, S100A6, SLC29A3, SUCNR1, TOGARAM1, UBL5, UVRAG, ZBTB14, ZKSCAN8, ZNF480, ZNF511, ZNF521, ZNF587, ZNF652
Column: DataSheet1.pdf-44-ENSG00000197375

Genes (45): ADH5, C1orf122, C5AR1, CD3E, CFD, CTNND1, DDRGK1, ECI2, EIF1AY, FAN1, GET3, GK, GLMP, GPN1, HELZ, IRAK4, LHFPL5, MAN1A2, MAP1LC3C, MDM4, MIER1, MT-CO2, MT-ND3, NMB, OGA, PDCD1LG2, PHETA1, PIM3, PLCG2, PNP, RPS6KL1, S100A10, S100A6, SLC29A3, SUCNR1, TOGARAM1, UBL5, UVRAG, ZBTB14, ZKSCAN8, ZNF480, ZNF511, ZNF521, ZNF587, ZNF652
Column: DataSheet1.pdf-44-SLC22A5

Genes (40): ARMCX6, BMPR2, CCDC152, CCDC167, CHML, CLEC6A, CLIC1, CR1, DDAH2, DENND1B, DNAJC9, DOK6, GABBR1, HEXA, HLA-DMA, L3MBTL3, LAT, LCMT1, LORICRIN, MRPS18B, NDUFS3, NELFE, NUDT19, PCDHA4, PCMTD2, PFDN6, PLPP4, POU5F1, PPP1R10, PRR13, SARNP, SFT2D2, SLC35F6, SRA1, STK38L, TGM2, TMEM231, TMX2, VDAC1, ZDHHC18
Column: DataSheet1.pdf-45-ENSG00000198862; DataSheet1.pdf-45-LTN1

Genes (30): ALG3, APOL6, DDI2, ERCC6, FIS1, FNDC10, GOLGA8B, IFI30, IFRD2, LRRC69, LTB, MBLAC1, MNMIP1, MRPL23, NDUFAF8, NOL7, OST4, PATL2, PET100, PGA3, REPIN1, RPL17-C18orf32, RTL10, SMIM7, TIGD1, TNFRSF25, TOMM6, UBA52, WDR46, ZSWIM7
Column: DataSheet1.pdf-46-ENSG00000214013

Genes (32): ALG3, APOL6, DDI2, ERCC6, FAM174C, FIS1, FNDC10, GOLGA8B, IFI30, IFRD2, LRRC69, LTB, MBLAC1, MNMIP1, MRPL23, NDUFAF8, NOL7, OST4, PATL2, PET100, PGA3, REPIN1, RPL17-C18orf32, RTL10, SMIM7, TIGD1, TNFRSF25, TOMM6, UBA52, WDR46, XK, ZSWIM7
Column: DataSheet1.pdf-46-GANC

Genes (26): AP5Z1, APOBEC3G, ATP5MF, ATP5PO, DEMA1, EIF6, ERVW-1, GPX1, HLA-DPA1, HYPK, IFITM10, KLHL41, MCTS1, MEIKIN, MICAL3, MRPL20, MRPS6, NME1, OR2I1, OR5H14, PDCD6, TMA7, TMEM250, TNFSF12-TNFSF13, TWF2, TXNDC5
Column: DataSheet1.pdf-47-ENSG00000230395

Genes (27): AP5Z1, APOBEC3G, ATP5MF, ATP5PO, DEMA1, EIF6, ERVW-1, FCGR2C, GPX1, HLA-DPA1, HYPK, IFITM10, KLHL41, MCTS1, MEIKIN, MICAL3, MRPL20, MRPS6, NME1, OR2I1, OR5H14, PDCD6, TMA7, TMEM250, TWF2, TXNDC5, XK
Column: DataSheet1.pdf-47-ANAPC1P3

Genes (28): AARSD1, BRK1, CHCHD10, CLEC19A, DENND11, FAM156A, FXYD1, GTF2I, HCAR3, MRC1, MRPL12, MRPL46, MRPS21, NBPF11, NBPF9, NOTCH2NLA, OVCA2, PECAM1, PINX1, RASSF5, RBM8A, SMIM20, SMIM3, TIMM23, TRIM34, TUG1, ZNF10, ZNF224
Column: DataSheet1.pdf-48-ENSG00000250151

Genes (29): AARSD1, BRK1, CHCHD10, CLEC19A, DENND11, FAM156A, FXYD1, GTF2I, HCAR3, MRC1, MRPL12, MRPL46, MRPS21, NBPF11, NBPF9, NOTCH2NLA, OVCA2, PECAM1, PINX1, RASSF5, RBM8A, SMIM20, SMIM3, TIMM23, TRIM34, TUG1, XK, ZNF10, ZNF224
Column: DataSheet1.pdf-48-ARPC4-TTLL3

Genes (19): AATF, CCDC39, CCL23, CISD3, DCP1A, DUSP14, GTF2H5, H4C9, LOC102724594, NBPF10, NCOR2, PSMB3, RAB7B, RCC1L, SRCIN1, TLCD4-RWDD3, TMEM265, XK, ZNF8
Column: DataSheet1.pdf-49-EGLN2

Genes (36): ABCA1, ABCA2, ACAA2, ANXA2, ANXA6, APOL1, CD36, DHCR24, EEPD1, FABP4, FDX1, GPR155, GPS2, GRAMD1A, INHBA, LAMTOR1, LEP, NFKB1, NFKBIA, NPC2, NR1H3, NSDHL, PMVK, PPARD, PPARG, PRKAA1, SCARB2, SLC38A9, SMO, SMPD1, SOD1, TGFB1, TREM2, TSPO, VDAC1, VDAC2
Column: DataSheet3.pdf-0-Unnamed_0

Genes (30): ABCA1, ABCA2, ABCA5, ANXA6, APOBR, APOC1, CD36, CLN8, COMMD9, EEPD1, FABP3, FABP4, GPS2, GRAMD1A, INHBA, LAMTOR1, LEP, NFKBIA, NPC2, NR1H3, PPARD, PPARG, PRKAA1, SLC38A9, SMO, SOD1, SPG11, STARD3NL, TREM2, TSPO
Column: DataSheet3.pdf-1-GPR155; DataSheet3.pdf-1-ENSG00000163328

Genes (43): ABCA1, ABCA2, ABCA5, ACAA2, ANXA2, APOBR, APOC1, APOL1, CD36, CLN8, CYP27A1, DHCR24, EBP, EEPD1, FABP3, FABP4, FDPS, FDX1, GPS2, GRAMD1A, HDLBP, LAMTOR1, LBR, LEP, MSMO1, MVD, NFKBIA, NPC2, NR1H3, NSDHL, PLA2G15, PMVK, PPARD, PPARG, PRKAA1, SCARB2, SMO, SOD1, SPG11, TGFB1, TREM2, TSPO, VDAC1
Column: DataSheet3.pdf-2-FABP3; DataSheet3.pdf-2-ENSG00000121769

Genes (45): ABCA1, ACAA2, ALG5, FBXL14, FDPS, FDX1, GRAMD1A, GSTO1, GSTP1, HPGDS, INHBA, LANCL1, LEP, METTL9, MGST3, NEK9, NEURL4, NOSIP, NPC2, PCMT1, PCMTD1, PCMTD2, PLA2G15, PMVK, PPARG, PRKAA1, QTMAN, RABGGTA, RNF130, RNF181, RNF44, RPS6KL1, RSKR, SCARB2, SEPSECS, SMO, SMPD1, TBCK, TGFB1, TMTC2, TREM2, TSPO, UBE3B, VDAC1, WSB1
Column: DataSheet3.pdf-3-NFKB1; DataSheet3.pdf-3-ENSG00000109320

Genes (45): ALK, AREL1, CALM3, CASS4, CCNG2, CDK17, CDK19, COP1, CRIM1, CUL5, DPH1, DSTYK, DUSP16, DYRK4, EPHA1, FBXO6, ITK, JTB, KSR1, LTN1, MARCHF8, MATK, NRBP1, PARP11, PEAK1, PRKAR2B, PRKD3, PRP4K, REV1, RNF114, RNF38, SMPD1, SOD1, STK32C, STK38L, STT3A, TPST2, TREM2, TRMO, TSR3, UBA3, UBE2F, UBE2M, UFC1, ZMIZ2
Column: DataSheet3.pdf-4-BRAP; DataSheet3.pdf-4-ENSG00000089234

Genes (45): ABL2, ALPK1, ARRDC3, BCCIP, CACUL1, DBI, DMPK, FRK, GALNT14, GALNT18, LCK, MAP3K2, MARCHF1, MGRN1, MSL2, NAA20, NSMCE1, OTUB1, PARM1, PIK3R5, POLG, POLR1C, POLR2F, POMK, PRDM10, QTRT2, RHBDD2, RLIM, RPN1, RPN2, SCYL1, SHPRH, SIK3, SRM, STK10, STK17B, STK36, STK40, TJP2, TRMT112, UBE2L3, UBR4, VRK2, ZDHHC19, ZFYVE28
Column: DataSheet3.pdf-5-WWP1; DataSheet3.pdf-5-ENSG00000123124

Genes (45): ACAA1, AKT3, ANKIB1, ATIC, BRD1, CAMK1D, CAMK4, DAD1, DBF4B, DCST1, DYRK1A, FTSJ1, IGF1R, JADE2, KMT2C, KRTCAP2, LATS1, LEP, MAT2A, MDM4, MGMT, MIB1, MINK1, MRM3, NAA40, NEDD4, PDGFRA, PIM3, PKN1, POLRMT, PRDM8, PRKCQ, PRMT2, RFWD3, RNF187, RNF213, RPS6KA1, RPS6KA5, RUBCN, SETD5, SKP1, TRIM34, TRIM41, VAC14, ZNF622
Column: DataSheet3.pdf-6-PCYT2; DataSheet3.pdf-6-ENSG00000185813

Genes (45): ABCA5, ADAR, B3GNT8, B4GALNT2, BIRC3, C5AR1, CHML, CISH, EIF4A2, EMG1, ERP29, ESCO1, ETV3, FBXO7, GGT5, MALT1, MAP2K2, MAPK8, MGA, MPP1, MRM2, NAGK, NEK7, NUAK2, PARP3, POLR1B, POLR2L, PRDM5, RBX1, RCHY1, RIOK2, RNF135, RNF19B, RPS6KA2, SHARPIN, SMURF2, STUB1, TENT5A, TENT5C, TGM2, TRIM56, UBE3A, ZBTB46, ZDHHC18, ZDHHC21
Column: DataSheet3.pdf-7-TRIM22; DataSheet3.pdf-7-ENSG00000132274

Genes (45): ABCA1, ABCA5, ATM, B4GALT1, CASP8, CD36, CD9, CDC42, CEBPE, CTSL, EP300, FGL2, GATA3, GPR137B, GPRC5B, GPS2, GRN, IL10, IL15, INHBA, ITGAV, JAK2, L3MBTL3, LGALS3, LILRB1, LRRK2, MMP8, MMP9, NFKB1, NFKBIA, NR1H3, NR3C1, PLCG2, PPARG, RASGRP1, RIPK2, SBNO2, SLAMF1, STAT1, TGFB1, TLR4, TYROBP, VEGFA, WNT5A, ZC3H12A
Column: DataSheet3.pdf-8-TREM2; DataSheet3.pdf-8-ENSG00000095970

Genes (41): ABCA1, ABCA2, ABCA5, ANXA2, APOC1, ATP2B1, CALM3, CLIC2, FABP4, FMR1, FXYD1, FXYD5, GHITM, GSDME, GSTO1, ITGAV, MCL1, MFSD2A, MMP9, NEDD4, NFKBIA, NR1H3, OPRM1, PEX14, PKD2, PPARG, PPP2CB, RHBDF2, SLC24A1, SLC27A1, SLC35C1, SLC35F6, SLC4A2, SLC7A11, SLC8A1, TREM2, TRIAP1, TSPO, VDAC1, VDAC2, YWHAE
Column: DataSheet3.pdf-9-ABCA2; DataSheet3.pdf-9-ENSG00000107331

Genes (40): ABCA1, ABCA2, ABCA5, ABHD6, ACTB, ANXA2, ANXA6, ATP13A2, ATP5F1A, ATP5F1B, CD36, CRHBP, DLG4, EEPD1, FABP5, FLNA, GPS2, HMOX1, IGF1R, ITPR2, LAMTOR1, LRPAP1, LRRK2, MCOLN1, NDUFA13, NDUFS3, NFKBIA, NR1H3, P2RX4, PDE4B, PICALM, PIM1, PKD1, PLA2G7, PLSCR1, PPARG, SLC27A4, TPCN1, TREM2, TRPM4
Column: DataSheet3.pdf-10-ACTN4; DataSheet3.pdf-10-ENSG00000130402

Genes (43): ABCA1, ABCA2, ABCA5, ADAM17, ANXA2, APOC1, BAD, BCL2L11, BSCL2, CLPTM1L, CMTM6, COLEC12, DBI, FABP3, FABP5, FIS1, GPS2, HCAR2, ILDR1, ITGAV, MFSD2A, NMB, NR1H3, PGAP1, PICALM, PLIN2, PLP2, PLPP4, PPARD, PPARG, RAP1B, RUBCN, SNF8, SOCS2, SORL1, SPHK1, STAT3, STAT5B, TGFB1, TLR4, TRIAP1, TSPO, XKR8
Column: DataSheet3.pdf-11-TLR6; DataSheet3.pdf-11-ENSG00000174130

Genes (45): ABCA1, ABL2, ACAA2, ALOX15, ANXA2, APOL3, ATP8A1, C3, CCL19, CD300A, CD36, EEPD1, ENPP2, FABP4, FTO, GAB2, GPR155, GSTP1, HTRA2, IL10, IL10RA, INHBA, INPP5E, LEP, LILRB1, MYB, NFKB1, NFKBIA, NRIP1, P2RX4, PITPNC1, PLA2G6, PLCG2, PRAM1, PRKAA1, PTAFR, RASGRP1, REST, SNX13, SORL1, TGFB1, TMF1, TNFAIP3, TREM2, ZC3H12A
Column: DataSheet3.pdf-12-PLSCR1; DataSheet3.pdf-12-ENSG00000188313

Genes (45): AP3D1, ATM, ATP11A, BCAP31, CALR, CLN3, CXCL8, DENND1B, DNM1L, GBP5, GGA3, GSDME, IGF1R, ILDR1, ITGAV, LAMTOR1, LRAT, MACROH2A1, MALT1, MAPK8, MMP9, NF1, NOD2, NPC2, NR3C1, NUP62, OGT, P2RX1, PIM1, PLD2, PPIA, PTGS2, RNF213, RTN4, S100A9, SH3GLB1, SLC27A1, SLC35C1, SMPD1, SOD1, TNFRSF1B, TWF2, UBE3A, VDR, WNT5A
Column: DataSheet3.pdf-13-SNX3; DataSheet3.pdf-13-ENSG00000112335

Genes (45): ACSL1, AP3B1, ATP13A2, ATP8B2, CEBPE, CLIP3, CLN8, COMMD1, CRHBP, CXCL9, DHCR24, EIF6, FYB1, HEXB, HIP1, HSPA8, JAK2, KCNMB1, NCOA1, NDUFA13, NEDD4, OPN3, PDE4B, PIK3C2A, PXK, QKI, RAPGEF6, RARA, RFTN1, RPS6KB1, SCARB2, SLC27A4, SLC44A2, SMO, SPNS1, SYT12, TLR4, TRIM25, UBE2L3, USF2, UVRAG, VAC14, VDAC1, VDAC2, XRCC5
Column: DataSheet3.pdf-14-PICALM; DataSheet3.pdf-14-ENSG00000073921

Genes (44): ABCA1, ABCA5, ABCC1, ANXA6, AQP3, ASAP1, ATP5F1A, ATP5F1B, C5AR1, CD36, CD68, CHMP2A, CHRM5, COLEC12, CYBB, EP300, HEXA, ITGAV, ITPR2, MCOLN1, NFKB1, NFKBIA, NR1H3, PIKFYVE, PIP5K1A, PPARG, RAB35, RAN, SCNN1G, SLAMF1, SLC30A5, SLC38A9, SNAP25, SNX19, SPG11, STAM2, STAT1, STOML2, TGFB1, TMEM175, TPCN1, VCP, WNT5A, ZBTB46
Column: DataSheet3.pdf-15-ATP1B1; DataSheet3.pdf-15-ENSG00000143153

Genes (44): ABCA1, ABCA2, ABCA5, ATM, B4GALT1, CASP8, CD36, CD9, CDC42, CEBPE, CTSL, EP300, ETV3, FGL2, GATA3, GPRC5B, GRN, IL10, IL15, INHBA, ITGAV, JAK2, L3MBTL3, LGALS3, LILRB1, LRRK2, MMP8, MMP9, NFKB1, NFKBIA, NR1H3, NR3C1, PLCG2, PPARG, RASGRP1, RIPK2, SBNO2, TGFB1, TLR4, TREM2, TYROBP, VEGFA, WNT5A, ZC3H12A
Column: DataSheet3.pdf-16-GPR137B; DataSheet3.pdf-16-ENSG00000077585

Genes (8): ABCA1, CD36, LEP, SCARB2, SMPD1, SOD1, SPG11, TREM2
Column: DataSheet3.pdf-17-ANXA2; DataSheet3.pdf-17-ENSG00000182718

Paper: PMC12571657
